Paper: PMC8756151
Gene lists read by software from the paper's tables and supplementary files (Rummagene). Names were converted to human gene symbols, whatever the organism studied; row order is not kept.

Column: icu-63-107-s004.xls-down-regulated_overlapped-genes_proteins
Caption: all genes, proteins, and genes/proteins contained in each Venn diagram intersection are included in **Supplementary Table 1**  Supplementary Table 1
Genes (739): TAGLN3, APOO, SCCPDH, ADH6, IDH2, KLC3, SHROOM3, USP46, BSPRY, UCHL1, RBP2, ACSM3, CPXM1, CYB5R2, CLCNKB, MYOZ1, VSNL1, TEK, LAMC3, EEIG1, PNP, MPP7, SACK1F, ZHX3, TMPPE, NTN1, PRDM16, SMTNL2, TOM1L2, ZNF503, PKP3, PIPOX, AP1M2, AKAP19, ENPP6, SLC13A3, NINL, FAM110B, CRYAA, AZGP1, PAFAH2, SACK1B, C1orf226, FAM151A, TBC1D4, PRKD1, ALDOB, MYH14, GATM, SLC47A2, CAND2, GPM6A, DAAM1, DUSP9, HPD, TTC36, FRAS1, CGNL1, SLC9A3, TJP3, MARVELD3, CEACAM1, BCKDHB, LDHD, ATP6V1C2, SCUBE1, MIOX, CYP51A1, GMPR, SFXN5, APEH, LOXL4, CNP, HOXB6, CRYL1, ENPP1, PBLD, MYO6, GCH1, ACAD8, HPGD, CTSH, SLC16A2, GPRC5A, ADAMTSL2, CAT, PDP2, SLC34A3, HSD11B1, NEBL, SUCLG2, ADAP1, CTH, UQCRC1, PLCXD3, PTPRD, LDHB, FECH, COL4A3, CROT, EPM2A, DSP, MMUT, AGR2, DDC, ADK, CHGA, IGF2BP2, APOD, SDHD, TTC39B, EPS8L1, BPHL, HYAL1, SORD, MSI2, BAG1, MIPOL1, SPTBN2, PALM3, OSBPL6, CALML3, SYN2, LCN2, ESRRG, FGF1, GK, PEPD, SLC25A35, SLC44A4, VPS13D, PRKCQ, GAS2, NAALADL2, ACADM, RALYL, AMPH, COL4A4, VAT1L, TWSG1, TNXB, SORT1, TST, UQCRH, ASPDH, HOXD8, NAGS, GALM, CYCS, ABCD3, COBL, TACSTD2, IGF2, SLC25A5, TM7SF2, CXCL12, ASAP3, WASF3, ABAT, MECOM, AK3, BSND, NAP1L5, CKMT2, PPM1H, FDFT1, UGT3A1, PKIA, PTPN13, COCH, GPHN, PIGR, AOX1, FOXC1, GLYATL1, GULP1, PVALB, MT1H, TSPAN33, IGFBP2, TUB, AKAP5, PANK1, EPCAM, CYP8B1, STRBP, SUCLG1, FERMT1, CKM, STK33, DAO, PALS1, ITGA2, CAPS, GPR155, STRA6, ATP6V1G2, SLC12A3, CPEB3, OAT, SLC27A4, AUH, PHYHD1, PALM, ACADSB, PAWR, CADM4, GLOD5, DLD, PLIN5, SHISA3, PCCA, C6orf132, HOMER1, OCLN, SLC22A8, TUBAL3, HSD11B2, KLHL14, EMX2, C7, GRB7, NT5C1A, JUP, ALDH8A1, CPM, CMTM4, DLG2, CTDSPL, DAG1, GNAI1, ATP8B1, PTGES, ASS1, CLCN5, CYP4F3, ABCA8, AKR7A3, CHL1, NOS1AP, ACSS3, ASRGL1, MYLK3, ACOX2, LRBA, KANK4, PROM2, WLS, GHITM, HAO2, LAD1, ACP3, CRABP1, GPC4, ATP6V1H, PHYHIPL, SLC25A29, DCDC2, SLC25A30, MCCC1, TMC4, ITGB6, EFHD1, EPHX2, CA8, LARS2, CR1, HSPA2, AGR3, CENPV, FBP1, SRGAP3, ACAA1, ASAP2, CR2, NFASC, DDN, HMGCS2, RAPGEF3, ALDH6A1, SULT1A2, PC, ERMP1, PRR15, CRACD, PAH, MT1X, COL28A1, CADPS2, DNAJC28, SDSL, LPL, MT1E, NCCRP1, HACL1, PHGDH, ALDH1A2, PPL, PPP1R1A, ATP6V1A, ACSF2, ST14, SLIT2, HSPB6, NNT, RGN, SLC12A1, PDHA1, IRS1, PLEKHG3, TOM1L1, NOS1, MAGI2, MCCD1, RDH11, SVEP1, NEGR1, SGPP1, CGN, ANK3, AQP1, KLHDC7A, DNAJC6, ARHGAP24, PLLP, NAPEPLD, ACAT1, GOT2, HMGN5, TBC1D24, ADH1C, GCAT, ANXA9, PLEKHA6, GGT6, CYP17A1, IDI1, COL4A6, PLEKHB2, KCTD1, NHSL1, GSTM3, CYP27B1, ATP6V1G3, FXYD4, INPP5J, DCAF11, MACROD1, SDC1, FAM171A1, PPP1R9A, NUDT4, CRHBP, CYP24A1, PXK, PTH1R, SACM1L, PLCL1, PCSK1N, NKIRAS1, ANGPTL6, COBLL1, CAMK2B, PIP4K2C, RAP1GAP, PAIP2B, DBT, SYNE2, VEPH1, ZNF385B, SULT1C2, MBOAT2, USP2, CFHR1, CLDN10, SPHK2, AIF1L, SLC16A7, PRKAR2A, CPNE6, VWA2, SCIN, DPEP1, SETMAR, GLS, KCNJ16, SLPI, PADI2, PCK1, PEX7, ERBB2, CASR, RASSF8, ATP1A1, MOXD1, CSDC2, ICA1, ALAD, NCOA7, CA2, OXNAD1, CALB1, ITGA8, ADH1B, ESRP2, NUDT6, MUC13, GLDC, PBX1, NTN4, FREM1, SCPEP1, CYS1, MMP7, HAO1, ESRP1, THSD4, CDH16, NRK, PDE1A, TSPAN8, CPEB4, ENPP5, DNAJC11, MACROD2, DNAJC12, MAGI3, PFKFB2, KLRG2, CHDH, GPT2, DIO1, HIGD1A, MYO10, SFXN2, UXS1, WNT9B, FTCD, CPS1, IYD, PTPRO, TPD52L1, FHOD3, NPNT, PGM5, NHSL3, SLC34A1, MUC1, L2HGDH, MAN1C1, PROM1, GLRX5, FBXO2, GALNT3, PTGDS, ALS2CL, NCS1, AKR1C1, ATP6V0D2, AMBP, TSPYL5, KCNJ10, SLC16A10, PRKCA, SLC22A13, ZDHHC3, ATP6V0A4, AMT, SLC22A7, PLS1, CKB, IGSF11, MARVELD2, ADAMTSL1, PSAT1, PEBP4, NR3C2, LTBP4, SLC25A15, DDAH1, ADHFE1, LMO7, ADH1A, ALAS1, CBR1, OGDHL, NDUFS1, SH3GL2, KIF13B, ETNK2, SEMA3B, IRF6, FLRT3, CDH1, GJB1, BDH1, SUCLA2, MAGI1, AHCYL2, RHOF, ATE1, EVPL, ACSL6, CA4, HECW1, MRPS6, UQCRFS1, CLMN, SLC22A6, CDKN1C, PTPN3, PAPPA, CORO2B, EPN3, ASB9, PLA2G4F, ANGPTL3, ECHS1, SOD3, DACH1, CLDN16, TOP2B, RBP4, TRIM2, PLEKHA7, FDX1, SUOX, GOT1, HIBCH, F11, KCNJ15, FAM89A, SARDH, CRYM, SLC23A1, SLC5A2, PAX8, MTTP, MRGPRF, ANKRD2, RHCG, CYFIP2, SERAC1, CRB2, NAV2, CNTN1, PTGR1, CTNNAL1, SLC36A2, SGK2, TUBB2A, IGFBP5, CHGB, PRKAR2B, ACO1, PLAU, FMO4, CLDN7, PEBP1, MAOA, C1orf210, ALDH1B1, DCN, MPPED2, AGXT, FAM169A, PARD3B, MACROH2A2, SPINK1, CDS1, PLXNB1, DHRS11, PCK2, COXFA4, ANXA3, GCSH, EPB41L5, AFMID, SLC22A2, MYL3, COLEC12, TMEM72, CYP4F2, NPHS1, SFRP1, RDH12, HS6ST2, MATN2, PLA2G4A, PLA2R1, REEP6, PDHB, IQGAP2, XPNPEP2, KIF26B, CST6, FREM2, EHD3, PHYH, LRRC19, SLC22A12, APOOL, USP53, MT1F, MRPL33, ACSL4, COQ3, CPVL, ACOT11, NEDD4L, DNM3, PPM1K, KL, MPP2, TMPRSS2, BCAM, HDAC11, KIAA1210, MYO5B, GPD1L, TGFBR3, STXBP4, GRHL2, PGAM2, RBM47, PODXL, GSTM5, FBXO21, SELENBP1, WDFY2, ITPR2, SLC5A11, CRABP2, CCN2, QPRT, VWA5A, COL14A1, DCXR, PFKM, OPHN1, SLC6A19, RAB25, PCYT2, GRB14, APOC3, CYP4A11, WDR72, SMOC1, KCNJ1, CAPN5, APOH, C11orf52, ABLIM1, MTMR10, SLC13A2, GGH, GLB1, S100A2, HIBADH, OMA1, KLK6, SCD5, SCUBE3, UMOD, THSD7A, CKMT1A, COLEC10, HEATR5A, CLIC5, AGMAT, SLC7A8, TFCP2L1, SERPINA5, SCOC, HSPB7, ANK2, COL4A5, AFAP1L2, SAT2, PAPPA2, ALDH1L1, PRR5-ARHGAP8, ATP6V1B1, HADH, KRT7, ATP1B1, TCEAL2, PLCG2, RAB17, SLC25A4, PLS3, TSPAN6, PCP4, TFAP2A, DMRT2, KRT19, LLGL2, PKP4, FOLR1, DEFB1, ALDH4A1, MYH10, TFDP2, L1CAM, FAHD2B, CHN2, AQP2, SPOCK2, ACOT2, WFDC2, OXCT1, CAB39L, GRAMD1B, TREH, NPHS2, SLC15A2, PFN2, LAMA2, GNG7, CADM1, FMO5, MAP6, DES, NDRG2, NAPSA, ALDH5A1, C1orf116, MT1G, WDR48, PCCB, FRK, CCDC8, G6PC1, FABP1, LRATD2, GABARAPL1, TSPAN7, RAB11FIP4, ABCB1

Column: icu-63-107-s004.xls-up-regulated_overlapped-genes_proteins
Caption: all genes, proteins, and genes/proteins contained in each Venn diagram intersection are included in **Supplementary Table 1**  Supplementary Table 1
Genes (646): HVCN1, OAS2, OAS3, LPIN3, PSTPIP1, PLOD2, CRYBB1, ANGPTL2, SPTA1, PCSK6, S100A9, VAV1, HLA-DPB1, ERAP2, WDFY4, IKZF1, CP, NOP16, SEC61G, PYCR1, MIF, PFKP, SERPINH1, EXOSC5, SPON2, TLR3, RGS19, NAIP, CCDC88B, CD4, CTHRC1, SLFN11, INSR, RGS10, C19orf33, ALPK2, LILRB5, FDXR, CDH5, CYP2J2, EIF4EBP1, ITGB2, ITGAM, VCAM1, OLFML2A, FCGR3A, SULF1, POFUT4, COL5A2, CD200, LIG1, BTN3A2, UNC5B, PYGL, INF2, ETS1, COL1A1, PYCARD, APBB1IP, LPCAT1, N4BP2L1, CARD9, CD38, TGFBI, ZNF395, PYHIN1, FCGR2B, MSR1, SASH3, TBC1D10C, PLEKHO1, SIRPA, SPI1, GIMAP4, HLA-DRB5, IRF4, UNC13D, CD209, CLRN3, EHD2, AXL, APOL1, IFI44, SPN, RPL13, CLIC3, PSMB10, GIT2, NNMT, TNFAIP6, RELB, FN1, LDHA, SLC43A3, PLEK, ANGPT2, TGM2, CSNK1E, RAB42, ABCG1, RUNX3, HLA-DMA, TYROBP, FCHSD1, EGFR, CD276, MNDA, SYNM, LRRC25, VWA1, TNFAIP2, TF, DDB2, PLIN2, HMCN1, SOD2, CCL5, ITGA4, FMNL3, PTPRC, PTPRCAP, ARHGAP9, NCF4, TACC3, NUPR1, CENPE, PREX2, IGFBP3, CLEC14A, ARHGDIB, PAG1, ENPP3, PROCR, ITIH4, CYTH4, MEF2C, CCND1, MAP4K1, DOCK8, LOX, RAB24, RPL28, TMSB10, BNIP3, PLXNC1, NOVA2, ISG15, BCAT1, NRP1, BTK, CASP1, FADS3, ADSS1, CCM2, HPCAL1, PLA2G7, ISG20, ITIH1, FABP7, FCER1G, FZD1, INPP5D, SERPINE1, MAP4K4, P4HB, BAZ1A, PDK1, DDX41, CA9, DGKZ, RPL18, ICAM1, THBS2, SLC2A1, SACS, RASA3, CD40, LRRC17, C1QC, FCN1, EIF4EBP3, CORO7, RIN3, LGALS1, MAPK8IP3, DOK1, ALOX5, CALB2, C1QB, TRIM9, HK3, RPL36, GMFG, RCN3, POGLUT2, UBE2L6, PXDN, PLD4, PLXND1, ECSCR, PARVG, ANXA4, H2AC18, PREX1, CENPF, SPATA18, RASAL3, ALDOA, ARHGEF1, LPXN, CORO1C, IL4I1, DOK2, VCAN, BID, RPL36A, CYBA, PHKA2, CBR3, TRADD, MCAM, DARS1, FLT1, HLA-DPA1, BST2, ARHGAP30, SLC27A3, JAK3, PHLDA3, UHRF1, ARHGAP15, MARCKS, SCGN, FSTL1, ENPP2, BTNL9, CD163, BTN3A3, MLKL, POSTN, TPSAB1, GRK5, CD5, EHBP1L1, TUBB6, HLA-DQA1, ARHGAP42, P2RX7, EFHD2, GLIPR1, HAVCR1, FLI1, SLC16A1, CGREF1, CYGB, TGFB1, TMEM176A, CRIP1, PITPNC1, LOXL2, BAX, ARRB2, CASP4, RGS14, MCM5, S100A8, VEGFA, SEMA5B, EFNA1, GRAP2, OGFR, EMILIN2, THEMIS, COXFA4L2, TOP2A, ADD2, HP, TRIP13, AIF1, ENO2, SEZ6L2, RNASE3, NFKBIE, DEGS1, STEAP4, COL8A1, CTSW, CD84, VNN2, PML, IGF2BP3, MT3, HSPB8, PMM2, YEATS2, NRP2, CYBB, PTPN7, B2M, ANKRD36, AOAH, RRAD, LSP1, EVI2B, PLEKHG2, FKBP11, RASSF2, ITGAL, NOTCH4, SPARC, CCDC85B, MASP1, GAL3ST4, TAP1, COL21A1, DPYSL3, CD3E, SHC1, PRAM1, GRAMD4, ACLY, CDH13, HLA-B, CEBPA, SPARCL1, FMNL1, SCARF1, LCK, RNF166, SIGLEC1, BTN3A1, HSPB2, C1QA, SCD, TCIRG1, TNK2, GLIPR2, LCAT, CDKN2C, GRAP, RHOG, IDO1, PLAUR, ASPM, CD300A, CD36, SH3PXD2B, HCLS1, SERPINA1, FGD2, CSF1R, SNX33, VIM, P4HA2, BIN2, LILRB3, HMOX1, S100A12, C5AR1, VSIG4, GIMAP7, TNFRSF14, F2, CSPG4, HAUS7, TRIM22, ALDH1L2, NCAPH, LGALS9, SIPA1L2, CSTA, LCP1, GZMK, NMI, RBCK1, MYO1F, S100A3, GBP2, RAP2B, COL6A3, MICALL2, RPL37, PSMB9, CHEK2, IL16, SULT1A3, APOBEC3G, HECW2, EVL, TBXAS1, STAMBPL1, TRAF3IP2, FANCI, OSMR, HSD17B7, GZMH, SH3BP1, ALDOC, ABCD1, PPP1R3G, OASL, PROS1, HLA-A, RIN1, HK2, CETP, CYRIA, SAP30, RASSF5, MICAL3, PTPRE, LIPA, ALOX5AP, LILRB4, CD53, MAP7D2, ACAP1, CD44, P4HA1, SIPA1, MMP14, PLOD1, XAF1, NCF2, SLC9A9, HLA-F, TRPV2, DGKA, ARHGAP25, GYPC, ITGAX, ALDH3B1, CD2, AP3S1, TUBA1B, RAC2, APOL2, LCP2, PDLIM1, NT5DC3, LAT2, COL1A2, BRCA2, REEP4, IL32, HLA-DQB1, TNFAIP3, IQGAP3, ZNF276, PLAAT3, NFKB2, TAPBP, HLA-C, FSCN1, SERPINB9, ANXA1, COL23A1, CD180, TNIP1, ARPC1B, PLEKHO2, SAMHD1, CD14, RASL12, PDIA5, SDS, SLC2A3, ARHGAP22, GJA1, PRF1, ICAM3, NRBP2, SHANK3, SH3GL1, GBP5, TSPAN4, HTATIP2, DOCK10, IFI16, FCN3, HHLA2, CD8A, GMIP, PLOD3, HLA-DRB1, HAPLN1, MMP9, COL5A3, C2, ABI3, PLEKHF1, MICAL1, FBXO17, COL6A1, SH3BP2, PDE1B, FOLR2, CAMKK1, LILRB1, MKI67, RPL22L1, GRB10, PDGFD, STBD1, PNCK, TRAF3IP3, ANO1, TPPP3, COL6A2, ANK1, CDH6, CD74, SCARB1, TP53I11, ACAN, IKBIP, AHNAK2, KRT81, BHLHE41, ANGPTL4, GPSM3, FCGR1A, DOCK2, MYL4, PSMB8, ADAP2, CLK4, GIMAP2, HCK, ADA, CORO1A, SLC15A4, IFFO1, NCKAP1L, LAIR1, DYSF, ATP11A, PNMA2, IRF7, LGALS4, DEF6, PECAM1, FAP, MYO9B, CARD16, PRDX4, SLC16A3, PLCB2, OAS1, CEP55, ATP2B2, CEBPB, CD247, ESM1, HSD3B7, LOXL3, HAPLN3, AFAP1L1, CARD11, AKNA, SH3RF3, VAMP5, CD33, MYO1G, OLFML2B, GRAMD1A, FABP5, FERMT3, ITGA5, SLCO2B1, FBXL8, APOBEC3C, TLR7, SHROOM1, C3, ABLIM3, ADAMTS7, MCTP2, LAMA4, SH2D1A, COL3A1, SFXN3, NEK6, STC2, CD48, SLC1A4, CDKN2A, DPP9, FKBP10, RHBDF2, COL5A1, STAB1, NUDT1, HLA-DRA, SNX10, ASAP1, ANKZF1, LIMD2, FHOD1, JPH2, FCGR2A, VWF, NDRG1, CAMK1D, PLVAP, DOK3, PIK3CG, ABCB6, CDK18, NCF1, RNF149, ARHGEF6, TLR2, FAS, ABCC3, LMNB1, HAVCR2, ELMO1, APOBEC3F, CAV1, DCLK1, MET, RCSD1, WIPF1, CD70, STK10, SLC39A14, TUBA8, RUNX1, IFI30, WAS, PPP1R13L, GZMA, TYMP, FABP6, GBP1, ABCA1, ZAP70, LZTS1, FHL1, HLA-E, GAPDH, NOL3, TIPE2, THBS3, CAV2

Column: icu-63-107-s005.xls-Sheet1-id
Caption: 127 genes (Fig. 2E). A complete list of the 127 genes is included in **Supplementary Table 2**  Supplementary Table 2
Genes (127): COL8A1, DYSF, SFRP1, HYAL1, PYCARD, RASAL3, SPOCK2, EMILIN2, COL4A4, ERBB2, PRKCQ, LILRB1, KIF26B, VEGFA, COL1A2, ITGA5, IGF2, COL5A1, PRKCA, NPNT, LILRB4, RUNX1, TEK, JAK3, HLA-DPB1, FREM2, COL23A1, CD36, POSTN, CXCL12, MYO10, NRP1, PTPRC, TGM2, ITGA4, RUNX3, CARD11, GRAP2, FREM1, COL3A1, CCDC88B, TGFB1, ITGA2, FRAS1, VWF, COL6A2, COL4A3, COL1A1, ITGA8, ETS1, CAV1, APBB1IP, CD5, SASH3, COL14A1, VCAM1, IGFBP2, COL21A1, COL5A3, CDH13, TGFBI, LGALS1, THBS3, THBS2, ANXA1, DAG1, JUP, VAV1, COL4A6, ADA, HAPLN1, PREX1, EPB41L5, PXDN, ITGB6, LGALS9, SPTA1, HHLA2, CD70, UNC13D, DOCK8, VWA1, THSD4, COL5A2, COL6A3, CD4, CD74, CTHRC1, LCK, CD3E, COL4A5, AGR2, PNP, AIF1, NCKAP1L, LAMA4, ICAM1, FERMT1, COL6A1, ACAN, HAVCR2, PODXL, LAMA2, FN1, HLA-DPA1, TNFRSF14, MAP4K4, CORO1A, CD209, DCN, LAMC3, ZAP70, CCL5, ANK3, LTBP4, SIRPA, VCAN, SPARC, CD44, ITGB2, COL28A1, MATN2, HMCN1, CD276, SDC1, TNXB, HLA-E
